Paper: PMC9886283 (part 84 of 238)
Gene lists read by software from the paper's tables and supplementary files (Rummagene). Names were converted to human gene symbols, whatever the organism studied; row order is not kept.

Column: Table1.XLSX-target_module_dn_symbol-Unnamed_31
Caption: Click here for additional data file
Genes (2236): A2M A4GALT AACS AARS1 AARSD1 ABCA2 ABCA5 ABCA8 ABCC1 ABCC6 ABCD1 ABCE1 ABCF1 ABHD14A ABHD17B ABI1 ABL1 ACADVL ACAN ACAT2 ACBD3 ACD ACE ACHE ACLY ACOT7 ACOT9 ACOX2 ACSS3 ACTB ACTG2 ACTMAP ACTN3 ACTN4 ACTR1B ACYP1 ADAM10 ADAM11 ADAM30 ADAMTSL2 ADAMTSL4 ADAP2 ADGRB2 ADH5 ADI1 ADIPOR1 ADIPOR2 ADK ADM ADNP ADNP2 ADO ADORA1 AFAP1 AFG3L2 AGAP1 AGFG2 AGK AGPAT2 AGTR1 AHCYL2 AHI1 AHNAK AIP AK1 AK2 AKAP3 AKAP5 AKAP7 AKAP9 AKIRIN1 AKR7A2 AKT1 ALDH1B1 ALDH6A1 ALG5 ALKBH1 ALOX15B ALOXE3 ALPK1 AMBRA1 AMD1 AMDHD2 ANG ANGPTL2 ANKFY1 ANKRA2 ANO10 ANO2 ANO3 ANOS1 ANP32A ANP32B ANTXR1 ANXA3 ANXA4 ANXA5 ANXA7 AP3S1 APBB3 APEX1 API5 APLNR APOL1 APRT APTX AQP7 ARAP1 AREL1 ARF1 ARF3 ARF4 ARF5 ARFIP2 ARG2 ARHGAP1 ARHGAP19 ARHGAP33 ARHGEF11 ARHGEF15 ARHGEF26 ARHGEF3 ARID4B ARID5A ARK2N ARL4C ARL6IP1 ARL6IP4 ARL6IP5 ARL8B ARMCX2 ARMCX4 ARMH3 ARNT ARNT2 ARPC3 ARPC4 ARPC5 ARRB2 ARSB ARVCF ASAH1 ASCC3 ASF1B ASH1L ASNS ASPH ASPN ASS1 ATAD2 ATF4 ATF5 ATF6 ATG3 ATMIN ATN1 ATOX1 ATP1B1 ATP2C1 ATP5IF1 ATP5MC1 ATP5MC2 ATP5MC3 ATP5MF ATP5MG ATP6V0A1 ATP6V1B2 ATP6V1D ATP6V1E1 ATP6V1H ATP7A ATR ATRAID ATXN1 ATXN2 AUNIP AURKA AVL9 B2M B3GALT4 B4GALNT1 B4GAT1 B9D1 BACH2 BAD BAG3 BASP1 BATF3 BAX BAZ1A BBIP1 BBS9 BCL11A BCL2L1 BCL2L11 BCL7B BCLAF1 BECN1 BICRAL BID BIRC3 BIRC5 BLCAP BLMH BLNK BLTP2 BLVRA BNIP3 BNIP3L BOP1 BORCS6 BRAP BRD3 BRF2 BSN BTBD1 BTG3 BUB1 BUB1B BUB3 BUD23 BUD31 BZW1 C17orf75 C1GALT1 C1QB C1QTNF1 C1orf54 C2CD5 C5 C5AR1 C8orf33 CA14 CA2 CA5B CA9 CACNA1C CACNA1I CACNB4 CACNG3 CACTIN CADM3 CALB1 CALCOCO1 CALCRL CALU CALY CAMLG CAMSAP2 CANT1 CAPN11 CAPN15 CAPRIN2 CAPZA2 CARD14 CARD9 CARHSP1 CARM1 CASC3 CASP7 CASS4 CAST CAT CBFB CBLL1 CBR1 CBX4 CBX5 CCDC106 CCDC186 CCDC85B CCDC86 CCL20 CCL21 CCL8 CCN2 CCNA2 CCNB1 CCNB2 CCND1 CCND3 CCNF CCNG1 CCNI CCNJ CCPG1 CCR4 CCSER2 CCT4 CD14 CD164 CD2 CD248 CD320 CD36 CD3E CD40 CD69 CD81 CD86 CD8A CD9 CDC14A CDC20 CDC25A CDC25B CDC42 CDC42EP4 CDC45 CDC5L CDC6 CDCA3 CDCA8 CDH15 CDH18 CDH2 CDH4 CDH8 CDK1 CDK12 CDK18 CDK19 CDK4 CDK7 CDK8 CDK9 CDKN3 CEBPB CEBPZ CELF3 CELSR1 CEMIP2 CENPA CENPF CENPO CENPT CEP112 CEP164 CEP170 CEP170B CEP76 CERK CERS4 CES2 CETN3 CFAP20 CFAP74 CHAC1 CHAF1A CHCHD7 CHEK2 CHERP CHKA CHMP1A CHMP4A CHMP7 CHN1 CHORDC1 CHPF2 CHST1 CHST12 CHST3 CIAPIN1 CIC CILK1 CIRBP CIT CKAP4 CKB CKS2 CLBA1 CLCN6 CLCN7 CLDN5 CLDND1 CLEC16A CLIC4 CLIC5 CLK4 CLN5 CLN8 CLOCK CLTB CLTC CLUH CMA1 CMAS CMC2 CMTM6 CNIH4 CNNM1 CNNM3 CNOT2 CNOT7 CNOT9 CNTN1 CNTN2 COA1 COA3 COASY COBLL1 COG2 COG4 COG7 COL4A6 COLGALT1 COMMD3 COMMD4 COMMD9 COPB2 COPS7A COPZ1 COTL1 COX5B COX6B1 COX7A1 COX7A2 CPE CPLX2 CR2 CRABP2 CRAT CRB1 CRBN CREBBP CREM CRK CROCC CRTAP CRYL1 CRYZ CSDC2 CSGALNACT2 CSK CSNK1A1 CSNK1G3 CSNK2A2 CSNK2B CSRNP2 CSRP1 CTCF CTDNEP1 CTIF CTNND1 CTNS CTPS1 CTSL CUEDC2 CUL1 CUL4B CUL5 CUTC CUX1 CUX2 CWC25 CXCL8 CXCR6 CYB5B CYBA CYBC1 CYC1 CYCS CYP27B1 CYP3A4 CYTH1 DAG1 DAGLA DAZAP1 DBF4 DBP DCAF10 DCHS1 DCPS DCTD DCUN1D2 DDAH1 DDHD2 DDR1 DDX18 DDX19A DDX31 DDX39A DDX42 DDX49 DDX50 DECR1 DEK DENND1B DENND3 DENND5B DERA DES DESI1 DFFA DFFB DGKG DHDDS DHODH DHRS7 DHX15 DHX29 DHX58 DIPK1A DIPK2B DIS3 DIXDC1 DKC1 DKK2 DLD DLGAP5 DLST DNAH17 DNAJA3 DNAJC1 DNAJC10 DNAJC16 DNAJC17 DNAJC28 DNAJC6 DNAJC9 DNASE1 DNM1L DNMT3A DONSON DPAGT1 DPH2 DPP4 DPYSL2 DRAP1 DRC11 DRC4 DTL DTYMK DUSP3 DUSP7 DYM DYNC2H1 DYNLT1 DYNLT3 E2F1 E4F1 EBNA1BP2 EBP ECH1 ECHDC1 ECHS1 ECI2 EDF1 EDIL3 EDN1 EDNRA EEF1A2 EEF1D EFCAB11 EFCAB14 EFCC1 EFHD1 EFNA1 EFNB1 EFR3A EFR3B EGLN1 EGLN3 EIF1 EIF2S1 EIF2S2 EIF3K EIF4A1 EIF4A3 EIF4B EIF4EBP1 EIF5 EIF5A EMC3 EMC6 EML2 EML4 ENDOG ENO1 ENOSF1 ENOX1 EP300 EPB41L1 EPB41L2 EPB41L3 EPHA2 EPHA4 EPHB1 EPN3 EPRS1 EPS8 ERICH1 ESD ESM1 ESPL1 ETFB ETS1 ETV7 EVI2A EVL EXOSC7 EXOSC9 EXPH5 EXT1 EZH2 EZR F3 FAAP100 FABP4 FABP5 FAM114A1 FAM184A FAM216A FAM3C FAM53C FANCE FANCG FANCI FANCL FARP1 FBN2 FBXL18 FBXO21 FBXO42 FBXO9 FBXW4 FCRL2 FEN1 FEZF2 FGF14 FGF7 FGFBP1 FGFR2 FH FHL2 FHL3 FHL5 FICD FIS1 FKBP1A FKBP1B FKBP2 FKBP3 FKBP4 FKBP8 FLOT1 FMO5 FMOD FN1 FNDC3A FNTA FOLR3 FOSL1 FOXF1 FOXM1 FOXN2 FOXO3 FPR3 FRG1 FRMPD1 FSTL1 FUBP1 FUT1 FXR2 FXYD6 FXYD7 FZD1 FZD2 FZD9 FZR1 G3BP1 G6PD GAA GAB1 GABRA2 GABRE GAK GAL3ST1 GAL3ST4 GALE GALNT6 GALNT7 GALT GAP43 GAPVD1 GAS2L1 GATD3 GBX2 GCA GCC2 GCK GCLM GDAP2 GDF15 GDI2 GDPD3 GEMIN4 GET1 GFPT1 GFUS GGNBP2 GGPS1 GINS1 GINS2 GJA1 GJA5 GLB1 GLG1 GLI1 GLOD4 GLRX GLRX3 GMEB1 GMPPA GNAI2 GNAS GNB1 GNB2 GNE GNG10 GNG11 GNL3 GNLY GNPAT GNPDA1 GNRH1 GOLGA7 GOLGA8H GON4L GPAA1 GPALPP1 GPATCH2L GPATCH3 GPATCH8 GPC3 GPC4 GPN3 GPR161 GPR183 GPR3 GPR37L1 GPR4 GPR85 GPRIN2 GRAMD4 GRAP GRB7 GREM2 GRINA GRK4 GRK6 GRM3 GRM5 GRPEL1 GSDMB GSS GSTA4 GSTO1 GTF2A2 GTF2E2 GTF2H5 GTPBP2 GULP1 GUSB H1-2 H2AZ1 H2BC12 H2BC5 HACD3 HADH HAGH HAT1 HAUS4 HAUS5 HAUS6 HCFC2 HDAC2 HDAC6 HDGF HDGFL3 HDHD5 HEATR1 HEATR6 HGH1 HIC1 HIF1A HIF3A HINT1 HJURP HK3 HLA-A HLA-F HLCS HLTF HMG20B HMGB1 HMGCS1 HMGN3 HMGN4 HMGXB3 HMMR HMOX1 HNRNPA0 HNRNPA3 HNRNPC HNRNPD HNRNPF HNRNPH3 HNRNPUL1 HOXA10 HOXB3 HOXB5 HOXC11 HOXC13 HOXD3 HPCAL1 HPRT1 HPS1 HRH1 HRH3 HRK HS2ST1 HSD17B10 HSD17B4 HSF2 HSF4 HSP90AA1 HSP90AB1 HSP90B1 HSPA1A HSPA4L HSPA8 HSPB1 HSPBP1 HSPD1 HSPH1 HTATSF1 HTR1E HTR2A HTRA1 HYAL2 IARS1 IARS2 ICAM5 ICMT IDH2 IDH3A IDI1 IDUA IER5 IFRD1 IFRD2 IFT122 IFT38 IFT52 IFT70A IFT81 IGF1R IGF2R IGFBP4 IGFBP6 IK IKZF2 IL10RA IL13RA1 IL1A IL22RA1 IL33R IL36R IL4R ILK IMPA2 IMPDH2 INCENP INPP1 INPP5D INPP5E INSIG1 INSR INTS13 INTS3 IPO5 IPO7 IPO8 IPPK IRAK1 IRF6 IST1 ITGA2 ITGB1BP1 ITGB5 ITK ITPKC JADE3 JAKMIP2 JHY JMJD6 JOSD1 JPT1 JUN KALRN KANSL1L KARS1 KAT2A KAT6A KATNA1 KATNBL1 KAZALD1 KAZN KCNA5 KCNJ2 KCNK10 KCNK12 KCNK5 KCNK7 KCNMB1 KCNMB3 KCNQ2 KCTD13 KCTD15 KDELR2 KDM3B KDM6B KDR KEAP1 KERA KHDC4 KHDRBS2 KHK KIAA0319 KIF11 KIF14 KIF15 KIF17 KIF20A KIF2C KIF4A KIFC1 KIFC3 KL KLC2 KLF6 KLF7 KLF8 KLHDC2 KLHL24 KLHL7 KLK13 KLRB1 KPNA2 KRT2 KRT23 KRT75 KRT8 LAG3 LAMA2 LAMTOR5 LAP3 LAPTM5 LARP1 LARP6 LARP7 LBR LCP1 LDAH LDHA LDHB LDLRAD4 LETM1 LGALS1 LGALS3 LGALS4 LGMN LGR5 LHX2 LIG1 LIMD2 LIN37 LIN7A LIPA LMBR1L LMNA LMNB1 LMNB2 LMO3 LOXL2 LPAR3 LPGAT1 LRCH3 LRIG2 LRP10 LRP12 LRP8 LRPAP1 LRRC17 LRRC59 LRRK1 LRRN2 LRRTM4 LSM1 LSM3 LSM4 LSM5 LSM6 LSS LTB LTBP3 LY6G6C LY6H LYPLA1 LYPLA2 LYRM1 MACO1 MAD2L1 MAGEL2 MAGI2 MAGOHB MAK16 MAOB MAP2K2 MAP2K3 MAP2K5 MAP3K3 MAP3K4 MAP3K7 MAP4K5 MAP7D3 MAPK6 MAPK7 MAPK8IP2 MAPK9 MAPKAPK2 MAPKAPK3 MAPRE1 MAPRE3 MARCKSL1 MARCO MAST1 MAST2 MAT2A MATN1 MB MBD4 MBOAT7 MBTD1 MC4R MCAT MCCC2 MCFD2 MCM10 MCM2 MCM3 MCM3AP MCM4 MCPH1 MCRS1 MCTS1 MCUR1 MDH1 MDH2 ME3 MED13L MED17 MED9 MEGF8 MELK MEOX1 MEST METAP1 METRN METTL16 METTL17 METTL8 MEX3C MFAP3 MFSD6 MGA MGLL MICALL1 MICU1 MIF MIIP MILR1 MINDY2 MIS18A MKKS MKNK1 MKNK2 MLEC MLX MLYCD MMADHC MMP14 MMP15 MMP16 MMP2 MMP28 MMUT MNAT1 MNX1 MOB3B MOCS1 MOCS2 MOG MORF4L2 MPC2 MPPED1 MPZL1 MR1 MREG MRPL12 MRPL19 MRPL20 MRPL33 MRPL42 MRPL46 MRPL58 MRPS11 MRPS12 MRPS16 MRPS18A MRPS2 MRPS27 MRPS31 MRPS34 MRPS35 MRPS7 MRS2 MRTO4 MSH6 MSMO1 MSRB2 MT3 MTCL2 MTDH MTERF3 MTFR1 MTHFD1 MTHFD2 MTM1 MTMR11 MTMR3 MTMR4 MTSS2 MYBL2 MYC MYCBP MYCL MYDGF MYF5 MYH9 MYL12A MYL5 MYO15B MYO19 MYO1D MYO1F MYO5A MYO9B MYOC MZB1 N4BP2L1 N4BP3 NAA50 NAALADL1 NACA NAGA NAGK NAGLU NAIP NALF1 NAP1L4 NAPA NCAPG2 NCBP1 NCBP2 NCK2 NCR3 NCS1 NDUFA10 NDUFA9 NDUFAF3 NDUFB2 NDUFB3 NDUFS3 NDUFS8 NEB NECTIN1 NEK11 NENF NEO1 NET1 NEU3 NFKBIA NFKBIL1 NFX1 NFYC NHP2 NIBAN1 NIP7 NIPAL3 NIPSNAP1 NKG7 NKRF NLE1 NLK NME4 NME7 NMRK1 NMT1 NMT2 NNAT NNMT NNT NOL9 NOLC1 NOP16 NOP2 NOP53 NOP56 NOSIP NOTCH4 NOVA2 NPDC1 NPEPL1 NPTX2 NPY1R NQO1 NR2F6 NR4A2 NR4A3 NRAS NRBP1 NRDC NREP NRIP1 NRIP2 NRXN1 NSD2 NSMAF NSMCE4A NT5DC2 NTHL1 NUBP2 NUCKS1 NUDCD3 NUP37 NUP42 NUP54 NUP62 NUP85 NUP88 NUP93 NVL NXPH3 NXT1 OAS1 OAZ1 ODR4 OLAH OLFM1 OMD OPLAH OPTN OR12D2 ORC1 ORC2 ORC3 OSBP2 OSBPL10 OTUB2 OXA1L OXLD1 OXSM OXSR1 P4HA2 P4HB PABPC4 PACC1 PACS1 PADI2 PAICS PAK1IP1 PAK4 PALLD PALM PALS1 PAM16 PAPSS2 PAQR6 PARP1 PARP16 PARP2 PARP4 PARP6 PARPBP PATZ1 PAX5 PAXIP1 PCBD1 PCBP4 PCCB PCDH12 PCDH8 PCDH9 PCDHB6 PCK1 PCLAF PCM1 PCMT1 PCNA PCSK1N PCSK6 PCYOX1L PDE3A PDE4B PDE4D PDGFA PDHX PDIA3 PDIA6 PDK3 PDLIM2 PDLIM4 PDS5A PDZD7 PEG10 PEX5L PFKFB3 PFN1 PFN2 PGAM1 PGAP2 PGD PGLS PGRMC1 PHB1 PHC1 PHF11 PHF21A PHF3 PHGDH PHKB PI4K2A PIAS1 PIAS2 PIAS4 PICK1 PIERCE1 PIEZO2 PIGA PIGG PIGP PIGQ PIK3C2B PIK3CA PIK3R3 PIK3R4 PIP4K2B PISD PKIG PKM PLA2G15 PLA2G4A PLAA PLCD1 PLEKHA6 PLEKHG3 PLEKHM1 PLK1 PLLP PLOD1 PLSCR3 PLXNA1 PLXNA3 PMM2 PMPCA PMS1 PNKP PNP PNRC1 POF1B POLD1 POLD4 POLDIP2 POLE2 POLL POLR1E POLR2A POLR2B POLR2D POLR2G POLR2I POLR3B POLR3K POP4 POU3F1 POU3F3 PPA2 PPAT PPFIA2 PPFIA3 PPFIBP1 PPIA PPIE PPIP5K1 PPIP5K2 PPP1CA PPP1CC PPP1R12A PPP1R16B PPP1R37 PPP1R8 PPP2R2A PPP2R3C PPP2R5A PPP2R5E PPP3CC PPP3R1 PPP4R2 PPP5C PPP6R3 PPRC1 PRAF2 PRC1 PRCP PRDM10 PRDX1 PRDX3 PRDX4 PREB PRKACA PRKAR1A PRKAR2A PRKCD PRKCI PRKDC PRKG1 PRMT1 PRMT5 PRNP PRODH2 PRPF19 PRPF4 PRPF40A PRPS1 PRPS2 PRPSAP2 PRR3 PRR36 PRR7 PRUNE1 PRUNE2 PSAT1 PSD PSIP1 PSMA3 PSMA6 PSMB3 PSMB4 PSMB6 PSMB7 PSMB8 PSMD11 PSMD12 PSMD2 PSMD4 PSMD8 PSMD9 PSME1 PSME3 PSME3IP1 PSMG1 PSORS1C2 PSTPIP1 PTBP1 PTDSS1 PTGES2 PTGES3 PTH1R PTK2 PTN PTP4A2 PTP4A3 PTPN1 PTPN12 PTPN14 PTPN18 PTPRC PTPRE PTPRF PTPRH PTPRK PTPRO PTPRU PTRH2 PTTG1 PUF60 PWP1 PXDC1 PXN PYCR1 PYCR3 PYGL QKI QRSL1 QTGAL R3HCC1 RAB1B RAB3A RAB4A RAB5A RAB5C RAB6B RAC2 RACK1 RAD51D RAD54B RAD9A RAE1 RALB RALY RAN RAP2A RARG RASA1 RASA2 RASGRP2 RASL10A RASL12 RBM12B RBM14 RBM15B RBM23 RBMS1 RBMS3 RBPMS RC3H2 RCC1L RCHY1 REC8 RECK REEP4 REEP5 REL REPIN1 RETREG3 RETSAT RFC2 RFC3 RFK RFNG RFX7 RGCC RGP1 RGS1 RGS2 RGS3 RGS7 RGS9 RHEB RHOA RHOBTB3 RHOC RHOG RIBC2 RIOK3 RIT1 RMDN1 RMDN3 RNASEH2A RND3 RNF122 RNF144A RNF146 RNF220 RNF25 RNF34 RNF43 RNF44 RNFT2 RNH1 RNMT RNPS1 RO60 ROBO3 ROGDI RPA1 RPA2 RPE RPIA RPL12 RPL13A RPL17 RPL18 RPL24 RPL27 RPL31 RPL32 RPL37A RPL38 RPL39L RPL41 RPLP0 RPLP1 RPN1 RPP30 RPRD1A RPS12 RPS13 RPS15A RPS27L RPS3A RPS4Y1 RPS6 RPS6KA5 RPSA RRAGC RRBP1 RRM1 RRP15 RRP1B RRP9 RSAD1 RSL24D1 RTN2 RTRAF RUBCN RUVBL1 RWDD2A RXYLT1 S100A11 S100A13 S100A5 SACK1E SACS SAE1 SAMD4A SAMM50 SAP30BP SAP30L SARDH SASH3 SBSPON SCAF8 SCAMP2 SCAMP3 SCAND1 SCAPER SCARF1 SCCPDH SCD SCGB1D2 SCN4A SCN8A SCRIB SCYL3 SDC2 SDHA SDHB SEC11A SEC13 SEC14L2 SEC16A SEC23A SEC61A1 SEC63 SECISBP2L SEH1L SEL1L SELENOW SEMA3A SEMA4G SEMA6C SENP3 SERBP1 SERF2 SERINC3 SERPINB13 SERPINB6 SERPING1 SETD2 SETDB1 SETMAR SF3A1 SF3A3 SF3B4 SFPQ SFRP1 SFRP5 SFXN1 SGCA SGK2 SGPL1 SGPP1 SGSM2 SGSM3 SH2D3A SH3BGRL3 SH3BP5 SH3PXD2A SH3TC2 SHB SHLD2 SHMT2 SHOX2 SIN3B SIPA1L3 SIRPA SIRT1 SIRT2 SIRT4 SIRT5 SIRT7 SKAP2 SKIC2 SKIC8 SKP1 SLAMF1 SLC10A3 SLC11A2 SLC12A2 SLC12A5 SLC12A9 SLC15A3 SLC16A4 SLC17A9 SLC1A2 SLC1A5 SLC22A17 SLC24A3 SLC25A15 SLC25A20 SLC25A28 SLC25A37 SLC25A4 SLC25A6 SLC27A3 SLC2A1 SLC2A10 SLC30A9 SLC31A1 SLC31A2 SLC35B1 SLC35E1 SLC35F2 SLC3A2 SLC44A4 SLC49A3 SLC4A4 SLC4A7 SLC5A1 SLC67A1 SLC6A12 SLC6A16 SLC6A9 SLC75A1 SLC7A1 SLC7A5 SLC8A1 SLC8A2 SLC9A8 SLIRP SLIT2 SLITRK2 SLK SMARCA4 SMARCC1 SMARCD1 SMARCD3 SMARCE1 SMC2 SMC4 SMCHD1 SMG6 SMNDC1 SMPDL3B SMPX SMUG1 SNAI2 SNAP29 SNAPC5 SNCA SNF8 SNRNP40 SNRNP70 SNRPA SNRPD1 SNRPD3 SNRPE SNRPF SNRPN SNW1 SNX17 SNX3 SNX6 SNX7 SOD3 SORBS2 SORBS3 SOX18 SOX4 SP140 SP3 SPAG5 SPAG6 SPAG7 SPAG9 SPARC SPATA20 SPCS1 SPCS3 SPDL1 SPEG SPG21 SPIDR SPON2 SPR SPRYD7 SPSB3 SPTAN1 SPTB SPTBN5 SPTLC2 SPX SQSTM1 SRD5A1 SREBF2 SRGAP3 SRI SRPK2 SRPK3 SRPX SRR SRRD SRRM1 SRSF3 SRSF7 SSBP1 SSNA1 SSR1 SSRP1 ST18 ST3GAL5 ST6GALNAC2 ST7 ST8SIA3 STAG1 STAMBP STAR STARD3 STARD5 STAT3 STEAP3 STEEP1 STIL STK24 STK25 STK38L STMN1 STMN4 STON1 STRADA STUB1 STX4 STX6 STX7 STXBP1 SUB1 SUGP1 SULT1E1 SUPT16H SUPT7L SUPV3L1 SUV39H1 SUZ12 SV2A SYDE1 SYNCRIP SYNE3 SYNJ2 SYNM SYNPO SYNRG SYPL1 SYT13 SZT2 TAC1 TACC2 TACC3 TAF4B TAF5 TAF6 TAGLN2 TAL1 TANC2 TARS1 TAS2R16 TASOR TASOR2 TATDN2 TAX1BP3 TBC1D10B TBC1D4 TBC1D5 TBC1D8B TBCB TBKBP1 TBP TBPL1 TBR1 TBX1 TBX21 TBXA2R TBXAS1 TCEAL2 TCERG1 TCN1 TCP1 TDP1 TECR TEF TEFM TENT5A TENT5C TES TESK1 TEX10 TFB2M TFDP1 TFDP2 TFR2 TGFA TGFB3 TGFBI TGM3 THAP3 THBD THBS3 THOC5 THTPA TIMCC TIMELESS TIMM13 TIMM17A TIMM8B TIMM9 TIPARP TJP1 TJP3 TK1 TLE1 TLE2 TLK1 TLN1 TLR8 TM2D1 TM7SF2 TM9SF3 TMBIM4 TMCO1 TMED10 TMED2 TMED3 TMEM106C TMEM109 TMEM11 TMEM127 TMEM140 TMEM144 TMEM147 TMEM168 TMEM177 TMEM208 TMEM222 TMEM248 TMEM258 TMEM40 TMEM50A TMEM59L TMEM74B TMEM97 TMOD3 TMPO TMX1 TNFRSF10D TNFRSF11A TNFSF10 TNIP1 TNNI3 TNNT1 TNPO3 TOMM20 TOMM22 TOMM70 TOP2A TOP2B TOP3B TOP6BL TOR1B TOX TP53 TP53BP2 TP53I11 TPCN1 TPD52L2 TPGS2 TPI1 TPM1 TPPP TPRA1 TPST1 TPT1 TPX2 TRA2A TRABD TRAF3 TRAIP TRAK2 TRAPPC11 TRAPPC3 TRIAP1 TRIB2 TRIM13 TRIM15 TRIM24 TRIM28 TRIM45 TRIM46 TRIM66 TRIM9 TRIP11 TRIP13 TRIP4 TRMT112 TRPC1 TRPC6 TSC22D3 TSEN2 TSHZ2 TSKU TSLIG3A TSNAX TSNAXIP1 TSPAN3 TSPAN4 TSPAN6 TSPOAP1 TTBK2 TTC38 TTK TUBA1A TUBB TUBB2B TUBB6 TUFM TUSC3 TWF2 TWSG1 TXLNA TXN2 TXNDC9 TXNL4A TXNRD3 TYK2 TYMS TYRP1 U2AF2 UAP1 UAP1L1 UBAP2 UBAP2L UBE2C UBE2G1 UBE2G2 UBE2I UBE2S UBE3C UBE4B UBL3 UBOX5 UBP1 UBXN6 UCN UCP2 UFM1 UGCG UGDH UGGT1 UGT8 UIMC1 ULBP2 UMPS UNC119B UNC13A UNC50 UNC5B UNKL UQCR10 UQCR11 UQCRB UQCRC1 UQCRFS1 UQCRQ URGCP URM1 UROS USP1 USP15 USP22 USP33 USP34 USP49 USP5 USP7 USP8 USP9X UTP11 UTP18 UTP6 VAMP7 VAPB VARS1 VAT1 VDAC1 VDR VEGFA VEZF1 VGF VGLL4 VOPP1 VPS13B VPS35 VPS45 VPS51 VRK1 VSIG4 VTI1B WASHC3 WASHC4 WDHD1 WDR19 WDR41 WDR46 WDR73 WDR74 WDR82 WHRN WIPF2 WIPI1 WIZ WNT5B WRN WT1 WWC2 XBP1 XDH XPO1 XPO6 XPO7 XPOT XRCC1 XRCC5 YBX3 YIF1A YJU2 YJU2B YKT6 YME1L1 YOD1 YRDC YTHDC1 YTHDF2 YWHAZ YY1AP1 ZC3H11A ZC3H12A ZC3H3 ZC3H4 ZDHHC13 ZDHHC24 ZFP36 ZFP36L1 ZFP69B ZFR2 ZFTRAF1 ZHX2 ZKSCAN4 ZMYND11 ZNF117 ZNF124 ZNF132 ZNF154 ZNF174 ZNF180 ZNF195 ZNF200 ZNF212 ZNF215 ZNF22 ZNF234 ZNF235 ZNF268 ZNF273 ZNF292 ZNF324 ZNF334 ZNF34 ZNF35 ZNF354A ZNF395 ZNF423 ZNF440 ZNF45 ZNF451 ZNF473 ZNF506 ZNF512B ZNF550 ZNF571 ZNF574 ZNF614 ZNF638 ZNF667 ZNF668 ZNF74 ZNF750 ZNF75D ZNF804A ZNF839 ZNHIT3 ZNRD2 ZSCAN31 ZW10 ZWILCH ZYX

Column: Table1.XLSX-target_module_dn_symbol-Unnamed_32
Caption: Click here for additional data file
Genes (2251): A2M A4GALT AARS1 ABCD1 ABCF2 ABCF3 ABHD18 ABT1 ACACA ACAD10 ACADM ACADS ACAT2 ACKR4 ACLY ACOT9 ACP6 ACTA2 ACTB ACTN3 ACTN4 ACTR10 ACTR6 ACVR1 ACVR2A ADA2 ADAM11 ADAMTS8 ADAMTS9 ADCY3 ADGRL1 ADGRL4 ADH5 ADI1 ADISSP ADM AFG3L2 AGA AGAP2 AGBL5 AGPAT4 AHCY AHCYL1 AIMP2 AJAP1 AKAP12 AKAP7 AKIRIN1 AKR1A1 AKR1B1 AKR7A2 AKT1 AKT3 ALAS1 ALDH7A1 ALDH9A1 ALDOA ALDOC ALG13 ALG6 ALKBH1 ALOXE3 AMD1 AMIGO2 AMPD2 AMPH AMT ANK2 ANKRD10 ANKRD6 ANKZF1 ANP32A ANXA2 ANXA5 ANXA7 AOAH AOC3 AP1M2 AP4S1 APAF1 APBB3 APEH APLP1 APMAP APOL2 APOL3 APPBP2 APRT AQP4 ARAF ARC ARF5 ARFIP1 ARFIP2 ARG2 ARHGAP1 ARHGAP19 ARHGAP35 ARHGAP44 ARHGDIB ARHGEF16 ARHGEF2 ARID3A ARID5A ARL14 ARL4C ARL4D ARL6IP1 ARL6IP4 ARL6IP5 ARL8B ARMC6 ARMCX6 ARPC1A ARPC3 ARPC5 ARPC5L ARPP19 ARRB2 ARSA ARSD ARVCF ASAH1 ASCC1 ASCC2 ASCC3 ASF1B ASH2L ASL ASPH ASPHD1 ASPM ASPN ASRGL1 ASS1 ASTN2 ATAD2 ATF1 ATF3 ATF4 ATF5 ATF6 ATF7IP2 ATG3 ATG4A ATMIN ATN1 ATP13A2 ATP1B1 ATP5F1E ATP5IF1 ATP5MC2 ATP5MF ATP6V0B ATP6V0E1 ATP6V1D ATP6V1G1 ATPAF2 ATR ATRNL1 ATXN2 AURKAIP1 AURKB AXL AZGP1 B3GALT4 B4GAT1 BABAM1 BACE1 BACH1 BACH2 BAD BAG3 BAG6 BAIAP2 BANF1 BBC3 BBS9 BCAP29 BCL2L11 BCL7A BCL7B BCLAF1 BECN1 BICDL1 BID BIN2 BIN3 BIRC5 BLCAP BLK BLMH BLNK BLTP2 BLVRA BMAL1 BMI1 BMS1 BNC1 BNIP3 BNIP3L BOP1 BPHL BPNT2 BRAP BRD1 BRD3 BRD4 BRINP2 BRIP1 BRMS1 BRWD1 BSDC1 BTRC BUB1 BUB3 C11orf68 C17orf75 C1QA C1QB C1QBP C1QL1 C1R C2CD3 C2CD5 C2orf42 C3orf18 C5orf15 C6orf47 CA4 CA9 CAB39 CACNA1H CACNA1I CACNA2D2 CACNB3 CACNG2 CADM3 CADM4 CALCOCO1 CALHM2 CALM3 CALML5 CALU CALY CAMK1D CAMK2G CAMKV CAMSAP2 CAMTA2 CANT1 CAP1 CAPG CAPNS1 CAPZA2 CARD14 CARTPT CASC3 CASK CASP2 CASP5 CASS4 CAST CAT CAV1 CAVIN3 CBLC CBR1 CBX3 CBX5 CBX8 CC2D1A CCDC106 CCDC177 CCDC25 CCDC6 CCDC85B CCDC86 CCDC91 CCIN CCL23 CCN1 CCN5 CCNA2 CCNB1 CCNB2 CCND3 CCNF CCNL1 CCT4 CCT5 CCT6A CCT7 CCT8 CD151 CD164 CD19 CD209 CD27 CD320 CD33 CD37 CD3E CD3G CD40 CD63 CD79B CD9 CD93 CDC123 CDC14A CDC20 CDC25A CDC25C CDC34 CDC42 CDC42BPB CDCA3 CDCA4 CDCA8 CDH11 CDH2 CDH22 CDH5 CDK1 CDK19 CDK2 CDK5 CDKL2 CDKL3 CDKN2C CDKN3 CDR2 CDT1 CDYL CEACAM6 CEBPB CEBPD CEMIP2 CENPA CENPC CENPF CENPM CEP135 CEP15 CEP164 CEP76 CEP83 CERK CFAP44 CFAP45 CFAP46 CH25H CHAC1 CHCHD2 CHEK2 CHERP CHGA CHKA CHKB CHMP4A CHMP7 CHPT1 CHST8 CHSY1 CIAO3 CIAPIN1 CIC CKLF CKS2 CLASP1 CLDN10 CLDND1 CLEC16A CLIC2 CLIC4 CLINT1 CLN8 CLPP CLTB CLTC CLUL1 CMA1 CMC2 CNGA1 CNIH1 CNKSR1 CNN2 CNN3 CNPY2 CNTN2 COA1 COA3 COASY COCH COG2 COG4 COIL COL15A1 COL16A1 COL4A4 COL4A6 COL6A1 COLGALT1 COMMD4 COPE COQ2 COQ9 COTL1 COX15 COX16 COX6A1 COX6B1 COX6C COX7A1 COX7A2 COX7A2L COX7B COX8A COXFA4L2 CPA4 CPE CPEB3 CPED1 CPLANE1 CPNE3 CPSF7 CPT1A CRABP2 CREB3L2 CRELD1 CRELD2 CREM CRISP3 CRK CRTAP CRYM CRYZ CRYZL1 CSE1L CSF1 CSF2 CSK CSNK1A1 CSNK1G1 CSNK2A2 CSRP1 CTCF CTDNEP1 CTH CTLA4 CTNND1 CTNS CTPS1 CTR9 CTSL CUEDC2 CUL1 CUL4B CUL7 CWC25 CYB5R3 CYBA CYCS CYP2R1 CYP39A1 CYP3A5 CYRIB DAAM1 DAG1 DAGLA DBF4 DBF4B DCAF10 DCK DCN DCTD DCTN1 DCTN3 DCTN6 DCUN1D4 DCXR DDA1 DDB2 DDIT4 DDOST DDT DDX11 DDX18 DDX24 DDX25 DDX47 DDX52 DEGS1 DEK DENND1B DENND5A DERA DESI1 DEXI DGCR2 DGKA DHDDS DHRS1 DHX15 DHX35 DHX40 DHX57 DIDO1 DIPK1A DIPK2B DIRAS3 DKC1 DLD DLGAP5 DNAI4 DNAJA1 DNAJA3 DNAJB1 DNAJB5 DNAJC11 DNAJC17 DNAJC8 DNAJC9 DNASE1 DNMT1 DNMT3A DNTTIP2 DOC2A DOCK3 DOK2 DOK3 DONSON DPH2 DPYSL2 DRAP1 DRC3 DRG2 DRICH1 DSG2 DSN1 DTX2 DTYMK DUS1L DUS2 DUSP12 DUSP26 DUSP4 DUSP6 DUT DVL1 DYNLL1 DYNLT3 DYRK1A DYRK1B DYRK4 DZANK1 E2F1 E4F1 EBAG9 EBNA1BP2 ECD ECHDC1 ECHS1 ECI2 ECT2 EDC3 EDEM1 EDN1 EEF1D EFCAB11 EFCAB14 EFEMP1 EFNA1 EFNB3 EGFR EGLN3 EHD2 EHD4 EHMT2 EIF2B1 EIF2S2 EIF3K EIF3L EIF4A1 EIF4A3 EIF4B EIF4EBP1 EIF4ENIF1 EIF5 EIF6 ELAVL1 ELF1 ELK3 ELL2 EMC8 ENDOG ENO1 ENOPH1 ENY2 EP300 EPB41L2 EPB41L4A EPB41L5 EPHA5 EPHB1 EPHB4 EPRS1 EPS15L1 ERBB2 ERG28 ERO1A ESD ESM1 ESR2 ETFB ETNPPL ETV1 EXD2 EXO1 EXOSC7 EXOSC8 EXOSC9 EXT1 EXTL1 EZH1 EZH2 FABP5 FADS1 FAM114A1 FAM20B FAM216A FAM53B FAM53C FANCI FARS2 FASN FASTK FASTKD5 FAU FBXL14 FBXL15 FBXL18 FBXO41 FBXO42 FBXO5 FBXO7 FBXW4 FCRL2 FDFT1 FEM1B FEN1 FEZ1 FEZ2 FFAR3 FGF12 FGF14 FGFR2 FHL3 FIBP FIS1 FKBP14 FKBP1A FKBP3 FKBP4 FLCN FLNB FLOT2 FLRT1 FLT1 FNDC3A FOSL1 FOSL2 FOXC2 FOXD2 FOXM1 FOXO3 FPGS FRAT1 FRMPD4 FSTL1 FUT1 FUT8 FUT9 FXR2 FXYD6 FZD1 FZD3 FZD6 G3BP1 G6PC3 GAA GAB1 GABPB1 GABRA1 GABRA3 GABRA4 GABRG2 GABRG3 GAGE1 GAL3ST1 GAL3ST4 GALE GALNT1 GALNT10 GALNT2 GATD3 GBP1 GCFC2 GCK GCKR GDF15 GDI1 GDI2 GDPD3 GEMIN2 GEMIN4 GEMIN6 GET1 GFOD1 GFUS GGA2 GGCX GGNBP2 GID4 GIN1 GINS1 GINS2 GIPC1 GJA1 GLB1 GLOD4 GLRX5 GLT8D1 GLUD2 GLUL GNAI2 GNAI3 GNAS GNAZ GNB5 GNG3 GNPDA1 GOLPH3 GOLT1B GON4L GPALPP1 GPATCH2L GPD2 GPI GPKOW GPR157 GPR162 GPR183 GPR63 GPRIN2 GPSM3 GPX7 GRB7 GRIK1 GRIK5 GRINA GRK3 GRPEL1 GSDMB GSK3B GSPT1 GSS GSTP1 GSTT2 GTF2A2 GTF2H4 GTF2H5 GTF3A GTPBP8 GTSE1 GYG1 H2AC18 H2AC6 H2AC8 H2AX H2AZ1 H2BC12 H2BC9 HACD2 HADH HAPLN1 HAPLN2 HARS2 HAT1 HAUS4 HBP1 HCLS1 HCN2 HDAC1 HDAC11 HDAC2 HDAC6 HDGF HDHD5 HEMK2 HERC3 HERC5 HGH1 HHAT HIC2 HIF3A HIGD1A HIPK2 HJURP HK1 HLA-DQA1 HLA-DQB2 HLA-F HLTF HLX HMG20B HMGB2 HMGB3 HMGCR HMGCS1 HMGN1 HMGXB3 HMMR HNMT HNRNPA1 HNRNPA2B1 HNRNPDL HNRNPM HOOK2 HOXA3 HPD HPS1 HSD17B10 HSD17B11 HSD17B6 HSF2 HSP90AA1 HSPA1A HSPA4 HSPA6 HSPA8 HSPB6 HSPD1 HSPG2 HTATSF1 HTR2A HTR2B HTT HYOU1 IARS1 IARS2 IBTK ICA1 ICMT ICOSLG IER3 IER5 IFNAR1 IFNGR1 IFRD1 IFRD2 IFT140 IFT38 IFT56 IGF1R IGF2R IGFBP3 IGFBP4 IGFBP7 IKZF5 IL10RA IL11 IL13RA1 IL13RA2 IL18RAP IL36RN IL7R IMPDH2 INF2 INPPL1 INTS1 INTS6 INTS8 IP6K1 IP6K2 IPO5 IPO7 IPO8 IPPK IRAK3 IRF6 ISG20 ISG20L2 ISOC1 ISOC2 IST1 ITGA3 ITGAE ITGAM ITGB1 ITGB1BP1 ITGB1BP2 ITGB5 ITGB6 ITM2B ITPK1 ITSN1 IVD JAG1 JAK3 JCAD JHY JMJD1C JMJD4 JMJD6 JUND KALRN KANK3 KANSL1L KARS1 KAT5 KAT6A KCNA1 KCNA5 KCNC1 KCNH6 KCNJ9 KCNK10 KCNMB4 KCNN1 KCTD13 KCTD14 KCTD15 KCTD5 KDELR2 KDM1A KDM3A KDM4A KDM4B KDM4C KDR KDSR KEAP1 KHDC4 KHDRBS1 KHK KIAA0319L KIAA0513 KIF11 KIF18B KIF1A KIF20B KIF2C KIF3B KIF4A KIFBP KIFC1 KLF8 KLHDC2 KLHL18 KLHL20 KLHL29 KLHL3 KLHL7 KLK10 KLK13 KLRB1 KLRF1 KMT5A KNOP1 KNTC1 KPNA5 KPNA6 KRAS KRT1 KRT10 KRT19 KRT31 KRT76 L3MBTL1 LAGE3 LAIR1 LAMC3 LAMP3 LARP1 LASP1 LBR LCN2 LDB3 LDHB LDLRAD4 LDOC1 LHCGR LIF LIG1 LILRB3 LIMD2 LMAN2 LMNB1 LMNB2 LPAR6 LPCAT4 LPGAT1 LRIF1 LRP10 LRP6 LRP8 LRPAP1 LRRC41 LRRC42 LRRC61 LSM1 LSM3 LSM6 LSM7 LSM8 LSR LSS LTBP4 LY6G6C LYPLA1 LZTS1 M6PR MAD2L1 MAEA MAGED1 MAGOH MAK16 MAML1 MAN1A1 MAN2B1 MAOA MAP2K2 MAP2K4 MAP2K5 MAP2K6 MAP2K7 MAP3K4 MAP3K7CL MAP3K9 MAP4K1 MAP4K4 MAP9 MAPK1 MAPK1IP1L MAPK6 MAPK7 MAPK8IP2 MAPKAPK2 MAPKBP1 MAPRE3 MAPT MARK2 MATN1 MATR3 MAZ MBD4 MBNL1 MBOAT7 MBTPS2 MCCC1 MCM10 MCM2 MCM3 MCM4 MCM5 MCOLN3 MCRS1 MCTS1 MDH1 MED15 MED17 MED22 MED24 MED25 MED6 MED8 MEGF8 MEST METAP1 METRN METTL22 METTL25B METTL5 MEX3D MFAP2 MGAT1 MGAT2 MGAT3 MGAT4C MGLL MGST2 MICAL2 MICALL1 MID1 MIF MINDY1 MINPP1 MIS18A MKI67 MLEC MLF2 MLLT11 MLLT3 MLST8 MLX MMP2 MMP28 MOAP1 MOB1A MOCS1 MON2 MPDU1 MPP1 MRAS MRFAP1L1 MRPL12 MRPL16 MRPL17 MRPL19 MRPL22 MRPL34 MRPL42 MRPL9 MRPS16 MRPS2 MRPS28 MRPS30 MRPS33 MRPS35 MRPS7 MRS2 MSN MSR1 MSRA MSRB2 MT1X MT2A MT3 MTA1 MTAP MTDH MTERF3 MTERF4 MTHFD1 MTHFD2 MTMR11 MTMR3 MTR MTSS1 MTUS1 MXI1 MXRA8 MYBL2 MYC MYCBP MYH10 MYL12B MYL4 MYLK MYO5C MYO9A MYOZ2 MZT2A N4BP2L1 N4BP3 NAA35 NAAA NAALAD2 NAB1 NACAD NAGA NAGK NAPA NAT10 NCAPG NCAPG2 NCAPH NCAPH2 NCK2 NCOA3 NCOR2 NCS1 NCSTN NDC1 NDUFA1 NDUFA8 NDUFAF3 NDUFAF4 NDUFB2 NDUFB3 NDUFC1 NDUFS3 NEDD4 NEDD4L NEDD9 NEK1 NEK11 NEK2 NELFA NELFB NENF NET1 NEUROD2 NFIC NFKB2 NFKBIA NFKBIE NFKBIL1 NGRN NHLH1 NHP2 NID1 NINL NIPSNAP1 NISCH NIT2 NLE1 NLGN1 NLGN3 NLRP3 NME3 NME4 NMI NNMT NNT NOAZFP NOCT NOLC1 NONO NOP16 NOP2 NOP56 NOSIP NPC2 NPDC1 NPEPL1 NPHP4 NPM1 NPM3 NPTN NQO1 NR0B2 NR2F6 NR6A1 NRBP1 NRDE2 NRIP1 NRXN2 NSG1 NSUN5 NT5DC2 NT5DC3 NT5M NTHL1 NUCKS1 NUDCD3 NUP107 NUP133 NUP210 NUP54 NUP62 NUP85 NUP88 NUP93 NUSAP1 NVL NXPH3 NXPH4 NXT1 OAZ2 OBSL1 ODC1 OGDHL OGG1 OIP5 OLA1 OMD OR12D2 OR12D3 ORAI3 ORC1 ORC2 ORC3 ORC5 OSBP2 OSBPL10 OSBPL2 OSBPL8 OXA1L OXLD1 OXR1 OXSM P2RX1 P4HA1 P4HB PABPC4 PACSIN2 PAFAH1B1 PAFAH1B3 PAICS PAIP2B PAK3 PAK4 PANK2 PANK3 PAQR3 PARP1 PARP2 PBK PBX2 PCBD1 PCBP2 PCCB PCDH12 PCDHA9 PCDHGC3 PCGF2 PCK2 PCLAF PCM1 PCMT1 PCNA PCNP PCOLCE PCYT1A PDCD6IP PDE1C PDE3A PDE3B PDE8A PDGFA PDGFB PDGFRA PDGFRB PDHX PDIA2 PDIA5 PDK2 PDK3 PDLIM1 PDLIM3 PDPN PDS5A PDSS1 PEA15 PEBP1 PECR PEF1 PEG10 PELI1 PER3 PEX14 PEX16 PEX19 PFAS PFKL PFN1 PGAM1 PGD PGK1 PGM1 PGP PGRMC1 PGRMC2 PHACTR1 PHACTR4 PHC1 PHF1 PHF24 PHGDH PHIP PHKB PI4K2A PI4KB PIGB PIK3C2G PIK3R4 PIP4K2B PITPNB PKIG PKMYT1 PKNOX1 PKP3 PLA2G4A PLA2G6 PLA2R1 PLAAT4 PLBD1 PLCB1 PLCB2 PLCH2 PLCXD1 PLEK PLEKHB2 PLEKHF2 PLEKHG3 PLEKHG6 PLEKHM1 PLEKHM2 PLEKHO2 PLGRKT PLIN2 PLIN3 PLK1 PLPBP PLPPR4 PLS1 PLXNA1 PLXNB1 PLXNB3 PMAIP1 PMF1 PML PMP22 PMS1 PNP PNRC1 POFUT1 POLA2 POLD2 POLE2 POLE3 POLL POLR1E POLR2D POLR2H POLR2I POLR2K POLR2L POLR3D POLR3G POLR3K POMGNT1 POMP POMT2 POP4 POT1 POU3F1 POU3F3 PPA1 PPCS PPFIA2 PPIA PPIE PPIH PPIP5K1 PPP1R15A PPP1R37 PPP1R3C PPP1R9A PPP2R1A PPP2R2A PPP2R2B PPP2R3C PPP2R5A PPP2R5B PPP2R5E PPP3CB PPP3CC PPP4R2 PPP5C PPP6R2 PRAF2 PRC1 PRDM13 PRDM5 PRDX1 PRDX4 PRELID3A PRG4 PRKAG1 PRKCG PRKCSH PRKD2 PRKG1 PRKN PRMT1 PRMT5 PRPF18 PRPF19 PRPF4 PRPF40A PRPF8 PRRX1 PRSS16 PRSS23 PRUNE1 PSIP1 PSMA3 PSMA6 PSMA7 PSMB1 PSMB4 PSMB6 PSMB8 PSMB9 PSMC1 PSMC2 PSMC3IP PSMC6 PSMD14 PSMD4 PSMD8 PSME1 PSME2 PSME3 PSME3IP1 PSMG1 PSMG2 PSORS1C2 PSRC1 PTAFR PTBP2 PTBP3 PTCH2 PTDSS1 PTER PTGIR PTGS1 PTK2 PTK2B PTK6 PTK7 PTN PTP4A2 PTPA PTPN1 PTPN11 PTPN12 PTPN14 PTPN2 PTPRF PTPRH PTPRK PTPRN2 PTPRT PTTG1 PUF60 PUM3 PUS1 PWP2 PXDN PXMP2 PYCR1 PYGL QSOX1 R3HCC1 R3HDM1 RAB17 RAB26 RAB2A RAB3A RAB40C RAB4B RAB5IF RAB8B RABEP1 RABGAP1 RABGAP1L RAC3 RAD21 RAD51AP1 RAD51D RAD9A RAE1 RALA RALB RAN RANBP3 RAP1GAP RAPGEF2 RAPSN RARB RARRES1 RASA1 RASA3 RASAL1 RB1 RBBP4 RBBP7 RBBP8 RBFA RBL2 RBM14 RBM23 RBM26 RBM34 RBM39 RBM41 RBM5 RCAN1 RCC1L RCN1 RDH11 REC8 RECK RECQL RELA RETREG3 RFC2 RFC3 RFPL2 RFWD3 RFX5 RGL2 RGN RGP1 RGS20 RHBDL1 RHOA RHOQ RHOT2 RIC3 RIMBP2 RIOK2 RIOK3 RITA1 RMDN1 RNASE1 RNASEH2A RND3 RNF141 RNF208 RNF220 RNF31 RNH1 RNMT RNPS1 RO60 ROBO3 ROR2 RPA1 RPA2 RPH3A RPH3AL RPL11 RPL12 RPL13 RPL19 RPL23A RPL26 RPL27A RPL28 RPL3 RPL32 RPL34 RPL35A RPL36AL RPL37 RPL37A RPL38 RPL41 RPL7 RPL7A RPLP1 RPLP2 RPN1 RPRM RPS13 RPS19 RPS2 RPS20 RPS21 RPS23 RPS24 RPS29 RPS4X RPS4Y1 RPS6KA1 RPS6KA3 RPS6KA4 RPS7 RPS9 RPUSD2 RRAGA RRAGC RRM1 RRM2 RRP1B RSAD1 RSF1 RSL1D1 RTCB RTL8C RTN1 RTN2 RUBCN RUVBL1 RUVBL2 RWDD2A RXYLT1 S100A10 S100A13 S100A5 S100A6 S100A8 S100B S1PR5 SACM1L SACS SALL2 SAR1A SAT1 SCAF8 SCAMP3 SCAMP4 SCAND1 SCARB1 SCARB2 SCARF1 SCD SCMH1 SCN1A SCN4A SCN8A SCP2 SCPEP1 SCYL2 SDC1 SDHB SDR39U1 SDS SEC13 SEC14L1 SEC14L2 SEC16A SEC61A1 SEH1L SEL1L3 SELENOT SEMA3C SEMA3F SEMA3G SEMA4A SEMA4D SENP7 SERBP1 SERPINB13 SERPINB2 SERPING1 SETBP1 SETDB1 SETMAR SF3B5 SGCA SGPL1 SGSM2 SGTA SH2D3A SH2D4A SH3BGRL SH3GL3 SH3GLB2 SH3TC2 SHB SHC1 SHLD2 SHOX2 SHQ1 SIGLEC1 SIRT4 SIRT5 SIT1 SIVA1 SKA1 SKIC2 SKIC8 SKP1 SLC12A6 SLC15A3 SLC16A5 SLC19A2 SLC24A1 SLC25A1 SLC25A10 SLC25A12 SLC25A32 SLC25A4 SLC25A6 SLC26A4 SLC2A11 SLC2A6 SLC31A1 SLC34A2 SLC35A1 SLC35A2 SLC35B1 SLC35E2B SLC35F2 SLC35H1 SLC38A1 SLC38A2 SLC3A2 SLC4A3 SLC4A4 SLC4A7 SLC5A6 SLC61A1 SLC6A11 SLC6A12 SLC6A8 SLC6A9 SLC75A1 SLC7A4 SLC7A6 SLC8B1 SLC9A2 SLCO1C1 SLCO3A1 SLIRP SMAD4 SMAD9 SMAGP SMARCA4 SMARCC1 SMARCD1 SMARCD2 SMC1A SMC4 SMC6 SMCHD1 SMG5 SMNDC1 SMPD1 SMPD2 SMPDL3B SMS SNAP23 SNAP29 SNAPC1 SNAPC4 SNF8 SNIP1 SNRNP200 SNRNP25 SNRPB SNRPC SNRPD2 SNRPD3 SNRPF SNRPG SNU13 SNUPN SNW1 SNX13 SNX17 SNX5 SNX6 SNX7 SOAT1 SOCS2 SOCS7 SOD1 SOD2 SON SOS1 SOX10 SOX13 SOX18 SOX3 SOX4 SP140 SPAG7 SPATA7 SPATS2L SPCS1 SPI1 SPINT1 SPON2 SPOUT1 SPR SPRY1 SPSB1 SPTLC2 SQSTM1 SRCAP SREBF1 SRGAP3 SRGN SRM SRP54 SRPX SRRT SRSF3 SRSF7 SS18L2 SSBP1 SSR1 SSR2 SSRP1 ST3GAL4 ST6GAL1 STAG1 STAMBP STAR STARD5 STAT2 STAT6 STAU1 STK25 STMN1 STON1 STUB1 STX6 STXBP3 STXBP5L SUCLG2 SULT1E1 SUMO3 SUPT16H SUPT20H SUPV3L1 SUV39H1 SUZ12 SYMPK SYNM SYNPO SYPL1 SYT13 SYT5 TAC1 TACC3 TADA3 TAF11 TAF1B TAL1 TAS2R16 TAX1BP3 TBC1D17 TBC1D4 TBC1D8B TBCD TBL3 TBP TBX21 TBX3 TCAF1 TCERG1 TCF12 TCIRG1 TCP1 TCP11L1 TCTN1 TDG TDP1 TECR TEF TENT4A TERF1 TERF2IP TES TET3 TEX10 TEX261 TFAP2A TFB1M TFDP1 TFPI TFPI2 TGFB3 TGFBR1 TGM2 THAP3 THBS2 THBS3 THEMIS2 THG1L TIAL1 TIGAR TIMELESS TIMM17B TIMM9 TIMP2 TINAGL1 TJP1 TJP2 TLE1 TLK2 TLR5 TLR7 TM4SF5 TM9SF2 TMA16 TMBIM6 TMCO1 TMED10 TMED2 TMED3 TMEM106B TMEM106C TMEM109 TMEM11 TMEM127 TMEM131 TMEM147 TMEM176A TMEM222 TMEM267 TMEM50A TMEM97 TMPO TMPRSS3 TMX1 TMX4 TNF TNFRSF10D TNFRSF11A TNFRSF21 TNFSF9 TNIK TNIP1 TNKS TNNT1 TNNT3 TNRC6B TNXB TOMM34 TOMM40 TOMM70 TOP2A TOR1A TP53 TP53BP1 TP53I3 TP63 TPCN1 TPI1 TPK1 TPM1 TPPP3 TPST2 TPX2 TRAK2 TRANK1 TRAP1 TRAPPC10 TRAPPC12 TRAPPC2L TRAPPC3 TRDMT1 TREM2 TREX2 TRIAP1 TRIB3 TRIM13 TRIM21 TRIM26 TRIM28 TRIM33 TRIM46 TRIM62 TRIP10 TRIP11 TRIP13 TRIP4 TRMT11 TRMT112 TRMT1L TROAP TSEN34 TSHZ2 TSKU TSPAN2 TSPAN31 TSPAN4 TSPAN5 TSPAN6 TSPOAP1 TSPYL1 TSPYL4 TSR3 TST TTC13 TTC27 TTC31 TTC33 TTK TTLL1 TTLL5 TTYH1 TUBA1B TUBA4A TUBA8 TUBB TUBB3 TUBB6 TUBG1 TUBGCP4 TUSC3 TWSG1 TXLNA TXN TXN2 TXNRD1 TYMS TYROBP UBA52 UBAP2 UBE2A UBE2C UBE2D4 UBE2H UBE2L6 UBE2M UBE2S UBE3C UBL3 UBR2 UBR7 UCKL1 UGCG UGDH UGGT2 UGP2 UGT8 ULK1 UNC5B UQCR10 UQCRC2 URI1 UROD UROS USB1 USO1 USP1 USP12 USP18 USP22 USP27X USP33 USP49 UTP11 UTP14A UTP18 UTP20 UTP25 VAT1 VDAC3 VEGFA VEGFD VIPAS39 VPS41 VPS45 VPS9D1 VRK1 VSIG4 VTN WARS2 WASHC4 WASHC5 WBP1L WDCP WDHD1 WDR1 WDR12 WDR13 WDR19 WDR47 WDR48 WDR6 WDR62 WDR74 WDR82 WHR1 WIPF2 WIPI1 WNK1 WNT11 WNT6 WRAP73 WWC3 WWTR1 XAB2 XBP1 XPO1 XYLT2 YARS1 YES1 YIF1A YIPF3 YIPF4 YKT6 YME1L1 YRDC YWHAZ ZBED4 ZBTB3 ZBTB5 ZC3H11A ZC3H12A ZC3H7B ZDHHC18 ZDHHC24 ZDHHC3 ZDHHC4 ZDHHC6 ZEB1 ZFAND5 ZFP36 ZFR ZIC1 ZKSCAN3 ZKSCAN4 ZKSCAN5 ZKSCAN8 ZMAT4 ZMPSTE24 ZMYM2 ZMYM3 ZNF10 ZNF107 ZNF112 ZNF117 ZNF132 ZNF134 ZNF154 ZNF180 ZNF197 ZNF202 ZNF211 ZNF215 ZNF222 ZNF225 ZNF232 ZNF235 ZNF273 ZNF292 ZNF318 ZNF324 ZNF331 ZNF343 ZNF384 ZNF395 ZNF423 ZNF442 ZNF467 ZNF500 ZNF609 ZNF675 ZNF706 ZNF79 ZNF804A ZNF821 ZRSR2 ZSCAN31 ZSCAN5A ZSWIM1 ZSWIM8 ZWINT
